Paper: PMC12886050
Source: Rummagene, which extracts columns of genes from supplementary tables. Genes are given as human symbols even where the study used another organism, and not in the table's order.

Column: fimmu-16-1719366.nxml-Table_1-Gene
Genes (16): ULK1, PTPN2, IL10, NOD2, ELMO1, ATG16L1, STAT3, SLC39A10, STAT1, HMGB1, TYK2, ETS2, IL23R, SLC2A14, JAK2, BDNF
